Paper: PMC12329921
Gene lists read by software from the paper's tables and supplementary files (Rummagene). Names were converted to human gene symbols, whatever the organism studied; row order is not kept.

Column: 12915_2025_Article_2339.nxml-Table_1-Gene
Genes (50): EZH2 ATRX ASXL1 PTEN MAP3K1 RB1 STAG2 NRAS SPOP ATR PBRM1 NOTCH1 SETD2 MECOM PIK3R1 SETBP1 SMAD4 NF1 KDM6A BRAF APC CDKN2A NFE2L2 NSD1 KEAP1 PDGFRA ATM BRCA2 CDK12 CTCF TP53 AR PIK3CA TET2 CDH1 SF3B1 POLQ ERBB4 CTNNB1 KRAS GATA3 KIT NCOR1 FBXW7 BRCA1 FLT3 ARID1A MTOR EGFR EP300

Column: 12915_2025_2339_MOESM1_ESM.pdf-0-Gene
Genes (8): ASXL1 ARID1A ATR BRAF ATRX AR APC ATM

Column: 12915_2025_2339_MOESM1_ESM.pdf-1-BRCA1
Genes (41): EGFR CDKN2A KEAP1 FBXW7 MTOR MECOM SETBP1 PBRM1 CTNNB1 KDM6A CDH1 SETD2 ERBB4 TP53 KRAS FLT3 PIK3R1 NCOR1 NFE2L2 GATA3 NF1 STAG2 KIT SPOP BRCA2 EP300 MAP3K1 TET2 NOTCH1 RB1 CTCF PIK3CA CDK12 PDGFRA NRAS SMAD4 POLQ SF3B1 PTEN EZH2 NSD1

Column: 12915_2025_2339_MOESM1_ESM.pdf-3-APC
Genes (48): CTNNB1 SMAD4 ARID1A CDKN2A KEAP1 NF1 ATR CDK12 PDGFRA CDH1 NCOR1 PIK3CA PIK3R1 NFE2L2 EP300 TET2 KIT NSD1 POLQ NOTCH1 SPOP AR MECOM SETBP1 SETD2 CTCF PTEN EZH2 MTOR FLT3 ERBB4 FBXW7 PBRM1 SF3B1 KRAS ASXL1 NRAS STAG2 ATM BRCA1 BRAF KDM6A ATRX GATA3 EGFR RB1 BRCA2 MAP3K1

Column: 12915_2025_2339_MOESM1_ESM.pdf-27-Gene_under_Investigation
Genes (47): KDM6A ATM BRAF EP300 FLT3 PDGFRA BRCA1 CDH1 MAP3K1 KIT CTCF CDK12 ERBB4 NOTCH1 ATR PIK3CA EZH2 GATA3 SPOP MTOR NSD1 KRAS BRCA2 RB1 APC ARID1A MECOM ASXL1 POLQ SETD2 NFE2L2 ATRX PBRM1 SETBP1 CDKN2A NRAS FBXW7 PTEN EGFR KEAP1 CTNNB1 NCOR1 SF3B1 PIK3R1 SMAD4 NF1 AR

Column: 12915_2025_2339_MOESM1_ESM.pdf-33-TUBA1C
Genes (8): BIRC5 TUBA1C ACAA1 PEDS1 CENPA TROAP TRIP13 AURKA

Column: 12915_2025_2339_MOESM1_ESM.pdf-34-Gene
Genes (10): DEFB119 EDA2R FDXR OR4N2 TERT GRPEL2 STOX1 DRG2 PTCHD4 TRIP4

Column: 12915_2025_2339_MOESM1_ESM.pdf-36-Gene
Genes (15): TMPRSS6 LAD1 SLC34A2 DCSTAMP TACSTD2 EPHA10 PDLIM4 KLK10 CRLF2 KLK7 ERBB3 NECTIN4 PNPLA5 SYT12 FN1

Column: 12915_2025_2339_MOESM1_ESM.pdf-41-Gene
Genes (14): TPX2 BIRC5 CDC20 CDCA8 MYBL2 CENPA NEK2 UBE2C KIF20A AURKB PLK1 AURKA TROAP CDC25C

Column: 12915_2025_2339_MOESM1_ESM.pdf-47-Gene
Genes (14): C3orf85 LRRC36 TMEM54 DPEP1 TMT1B KIF9 HNF4G VAV3 TNFRSF11B PHETA2 GSS GPR27 KCNK5 UBAC2

Column: 12915_2025_2339_MOESM1_ESM.pdf-48-Gene
Genes (5): ALG3 AURKA TRIP13 MYBL2 UBE2C

Column: 12915_2025_2339_MOESM1_ESM.pdf-59-Gene
Genes (15): CDCA8 IQGAP3 AURKA CENPA CDC20 ALG3 CIRBP TK1 MYBL2 TPX2 BIRC5 NEK2 UBE2C TROAP RAB5IF

Column: 12915_2025_2339_MOESM1_ESM.pdf-60-Gene
Genes (5): CDC20 UBE2C MYBL2 AURKA TRIP13

Column: 12915_2025_2339_MOESM1_ESM.pdf-66-CDCA2
Genes (15): MTFR2 BIRC5 CDCA2 CAMK2B AURKA CDC20 MYBL2 NUSAP1 ESPL1 CENPA UBE2C TROAP SACK1D CKS1B TMEM229B

Column: 12915_2025_2339_MOESM1_ESM.pdf-68-RPSAP12
Genes (4): PANX2 TRNT1 SNAPC1 ABCB6

Column: 12915_2025_2339_MOESM1_ESM.pdf-69-Gene
Genes (8): RHOD CCDC87 COMTD1 APOM TMEM82 PARP3 RNF113A TMEM121

Column: 12915_2025_2339_MOESM1_ESM.pdf-71-Gene
Genes (14): CCNB1 ASF1B RPA3 CDCA8 AURKA CTHRC1 CCNB2 KIF4A SHOX2 CD58 CDC20 GP2 PIGT ANXA5

Column: 12915_2025_2339_MOESM1_ESM.pdf-78-AP000892_3
Genes (8): ABCB7 ZNF576 LMAN1 BTBD6 FIG4 CARD16 RNPEPL1 SRRM5

Column: 12915_2025_2339_MOESM1_ESM.pdf-79-Gene
Genes (9): ABHD11 ATP1B3 RNF40 DUSP15 LRRN2 TSACC CCNG1 PTCD1 CALM3

Column: 12915_2025_2339_MOESM1_ESM.pdf-80-SORCS2
Genes (4): FAM186B SORCS2 MRPS33 TPK1

Column: 12915_2025_2339_MOESM1_ESM.pdf-81-Gene
Genes (9): ATP2A1 ACAA1 TRAIP PLCD1 KCNMB4 RGS3 MRPS25 NINJ1 ACAD9

Column: 12915_2025_2339_MOESM1_ESM.pdf-86-Gene
Genes (7): ATR BRCA1 APC ATRX CDH1 ARID1A BRAF

Column: 12915_2025_2339_MOESM1_ESM.pdf-108-Unnamed_0
Genes (9): KDM6A CDKN2A CTCF EZH2 CTNNB1 KEAP1 FBXW7 GATA3 EGFR

Column: 12915_2025_2339_MOESM1_ESM.pdf-109-Unnamed_0
Genes (7): MAP3K1 KIT KRAS NCOR1 NOTCH1 NRAS NF1

Column: 12915_2025_2339_MOESM1_ESM.pdf-110-Unnamed_0
Genes (9): PTEN SETD2 SF3B1 SETBP1 SPOP PIK3CA PBRM1 RB1 NSD1
